Paper: PMC10990706
Gene lists read by software from the paper's tables and supplementary files (Rummagene). Names were converted to human gene symbols, whatever the organism studied; row order is not kept.

Column: mmc1.pdf-0-Genes
Genes (8): FHL2 FSCN1 HLA-DPB1 ITGB4 OAS1 S100P SACK1A SFTPD
